Gene lists read by software from the paper's tables and supplementary files (Rummagene). Names were converted to human gene symbols, whatever the organism studied; row order is not kept.

Genes (9): HEY1 GAPDH SNAI1 NOTCH1 VIM FN1 CDH2 COL1A1 HES1
Column: v1.xml-Table_2-Target

Paper: PMC13596889
